Paper: PMC9975551
Gene lists read by software from the paper's tables and supplementary files (Rummagene). Names were converted to human gene symbols, whatever the organism studied; row order is not kept.

Column: Table_1.docx-0-Group
Caption: the other five antibodies did not differ in the two types of controls ( **Table S1**)  Click here for additional data file
Genes (5): DDX53, MAGEA1, UCHL1, GAGE7, SOX2
